Source: Rummagene, which extracts columns of genes from supplementary tables. Genes are given as human symbols even where the study used another organism, and not in the table's order.

Genes (1634): A2M, ABCA1, ABCA10, ABCA6, ABCA8, ABCC3, ABHD12, ABI3BP, ABLIM3, ABRAXAS1, ABTB2, ACAT2, ACKR3, ACOT9, ACOX1, ACSS3, ACTN1, ACTN4, ACVR2A, ADAM22, ADAM9, ADAMTS1, ADAMTS12, ADAMTS19, ADAMTS5, ADAMTS6, ADAMTSL1, ADAMTSL3, ADARB1, ADCY2, ADCY9, ADGRB3, ADGRD1, ADGRG6, ADGRL1, ADH1B, ADM, ADRM1, AEBP1, AFAP1, AFDN, AFF1, AFMID, AGPAT5, AGTPBP1, AGTR1, AKAP12, AKIRIN1, AKR1A1, AKR1B1, ALCAM, ALDH1A2, ALDOA, ALKAL2, ALKBH7, AMD1, AMOT, AMOTL2, ANAPC1, ANAPC13, ANGPT1, ANGPTL2, ANGPTL6, ANK2, ANK3, ANKRD44, ANO4, ANTXR2, ANXA11, ANXA2, AP1S1, AP1S2, AP2A1, AP2M1, APBA1, APBB2, APMAP, APOC1, APOE, ARCN1, ARF4, ARHGAP10, ARHGAP12, ARHGAP15, ARHGAP20, ARHGAP24, ARHGAP26, ARHGAP28, ARHGAP29, ARHGAP42, ARHGAP44, ARHGAP6, ARHGDIA, ARHGEF26, ARHGEF3, ARK2C, ARL1, ARL2, ARL4A, ARL4D, ARMCX4, ARPC5, ASAH1, ASAP2, ASAP3, ASPA, ASPN, ASXL3, ATF3, ATOX1, ATP11A, ATP1A1, ATP1B2, ATP2A2, ATP2B1, ATP5IF1, ATP5MF, ATP5MK, ATP6V0A1, ATP6V0B, ATP6V1F, ATP8A2, ATRNL1, AVEN, B3GLCT, B4GALT1, B4GALT7, BABAM2, BACE2, BAD, BAG2, BAMBI, BASP1, BAX, BBLN, BCAM, BCAP31, BCAR1, BCAT1, BCHE, BCL7C, BCL9, BEX2, BGN, BIN1, BLOC1S1, BLOC1S4, BMP4, BMP5, BMPER, BOC, BOK, BRINP3, BSG, BTBD3, BTG2, C1GALT1, C1R, C1orf122, C1orf198, C1orf21, C7, CA3, CACNA1D, CACNA1G, CACNA2D1, CACNB2, CADPS2, CAMK1, CAMK1D, CAMK2N1, CAMK4, CAMTA1, CANT1, CAP2, CAPG, CAPN2, CAPNS1, CARD16, CARMIL1, CASP4, CASS4, CATSPERT, CAV1, CAVIN1, CBLN2, CBX6, CCDC102A, CCDC102B, CCDC107, CCDC148, CCDC28B, CCDC3, CCDC34, CCDC50, CCDC59, CCDC68, CCDC80, CCDC85B, CCDC90B, CCN1, CCN2, CCN4, CCND1, CCNK, CCNYL1, CCT6A, CD109, CD151, CD200, CD22, CD248, CD302, CD4, CD44, CD47, CD82, CDC34, CDC42EP1, CDC42EP3, CDH2, CDH4, CDH6, CDK19, CDKN1C, CDO1, CDON, CDV3, CEBPB, CEBPD, CEMIP2, CENPV, CEP120, CEP126, CEP85L, CERCAM, CERS4, CES1, CETN2, CFAP68, CFD, CFH, CFI, CFL2, CGNL1, CHCHD10, CHD1L, CHD7, CHIC1, CHKA, CHLSN, CHMP2A, CHN1, CHPF, CHST15, CHST2, CITED2, CKAP4, CKB, CKS2, CLCN5, CLEC11A, CLIC1, CLIP1, CLMB, CLMP, CLTB, CLU, CMTM3, CNKSR2, CNPY4, CNTFR, CNTN1, CNTN3, CNTN4, CNTNAP2, COL12A1, COL13A1, COL14A1, COL16A1, COL18A1, COL21A1, COL24A1, COL25A1, COL26A1, COL27A1, COL4A1, COL4A5, COL4A6, COL6A6, COL9A3, COLEC11, COLGALT2, COPE, COPS9, COPZ2, CORO1C, CORO2B, COTL1, COX4I1, COX5A, COX5B, COX7B, CPD, CPE, CPEB4, CPED1, CPQ, CPXM1, CRABP2, CREB3L1, CREG1, CRELD2, CREM, CRIM1, CRISPLD1, CRISPLD2, CRTC1, CRY1, CRYAB, CRYBG3, CSAD, CSGALNACT1, CSMD3, CSRNP1, CSRP2, CSTB, CTDSPL, CTNNAL1, CTNNBIP1, CTNND1, CTSA, CTSC, CTSL, CTTNBP2, CUTA, CXCL12, CXCL14, CYBA, CYCS, CYP39A1, CYP3A5, CYTH2, CYTL1, CYYR1, DAAM2, DAB1, DACH1, DACH2, DACT1, DAPK1, DAPK3, DBI, DBN1, DCBLD1, DCC, DCLK1, DCTN6, DDHD1, DDX21, DDX24, DEAF1, DEGS1, DES, DGKB, DGKH, DGUOK, DHRS3, DIAPH2, DIP2B, DIPK2A, DLG2, DLGAP1, DMD, DMKN, DNAH14, DNAJB9, DNAJC15, DNM1, DNM3, DOCK10, DOCK11, DOK5, DOK6, DPP10, DPP6, DPYD, DPYSL2, DPYSL3, DSEL, DSG2, DTNA, DTWD1, DUSP1, DUSP16, DUSP6, DYNC1I1, DYNC1I2, DYNC1LI1, DYNC2LI1, DYNLRB1, DYNLT1, DYRK2, ECE1, ECHS1, ECRG4, EDIL3, EDNRA, EDNRB, EEPD1, EFNA5, EFNB1, EFNB2, EGFL6, EGFL7, EGFR, EGR1, EIF3G, EIF3J, EIF4A1, EIF4EBP1, EIF5A, EIF6, ELL2, ELMO1, ELN, ELOVL5, EMC2, EMC6, EMC7, EMD, EMID1, EMP3, ENC1, ENO1, ENOX1, ENPEP, ENPP2, ENTPD4, ENTREP1, EPB41L3, EPB41L4A, EPHA3, EPHA4, EPHA7, EPHB2, EPHB3, EPHB6, EPS8, EPSTI1, ERG, ERG28, ERP29, ERRFI1, ESRRG, ESYT2, ETF1, ETS2, ETV1, EVA1A, EVA1B, EVA1C, EXOC2, EYA2, EYA4, EZR, F10, F2R, FAAP20, FABP5, FADS2, FAM114A1, FAM162B, FAM171A1, FAM171A2, FAM171B, FAM177A1, FAM217B, FAM3C, FAM89A, FAM89B, FANCL, FAP, FAS, FAT3, FBLIM1, FBLN2, FBLN5, FBN1, FBN2, FBN3, FBXL12, FBXO34, FCHSD2, FGD5, FGF10, FGF2, FGF7, FGFR1, FGFR2, FGFR4, FHIT, FHL3, FHOD1, FIBIN, FIBP, FILIP1, FIS1, FJX1, FKBP14, FKBP3, FKBP9, FLI1, FLNA, FLNB, FLNC, FLRT2, FLT1, FMNL2, FMNL3, FMOD, FNDC5, FNIP2, FNTA, FOS, FOSB, FOSL2, FOXF1, FOXF2, FOXO1, FOXP1, FOXP2, FOXP4, FRAS1, FREM1, FRMD4B, FRYL, FSCN1, FSTL3, FUT8, FXYD5, FYN, FZD2, FZD7, G6PC3, GAB2, GABARAPL1, GABRG3, GADD45A, GADD45B, GADD45G, GALNT1, GALNT10, GALNT17, GALNT2, GAREM1, GARRE1, GAS1, GAS2, GATA5, GATA6, GBP1, GDF10, GEM, GFOD1, GFPT2, GFRA2, GHR, GIPC1, GJA1, GJA5, GJC1, GLCCI1, GLIPR2, GLIS3, GLRX5, GLT8D2, GNA14, GNAI1, GNAL, GNAO1, GNB2, GNG11, GNG5, GNL1, GOLM1, GOLM2, GOLT1B, GORASP2, GPAT4, GPATCH2L, GPD1L, GPM6B, GPR137B, GPR153, GPX8, GRAMD1A, GREM2, GRIA1, GRID2, GRIK4, GRIP1, GRK3, GRK5, GRN, GSE1, GSN, GSTM3, GTF3C6, GUCY1A1, GUCY1A2, GUCY1B1, GUK1, GULP1, GXYLT2, GYG1, H1-2, H2AC25, H2AC6, H2AJ, H2AX, H2BC18, H2BC5, HAS2, HCFC1R1, HDAC1, HDDC2, HEBP1, HECA, HECTD2, HECW2, HELB, HERPUD1, HES1, HES4, HEXB, HHAT, HHIP, HIC1, HIPK2, HIVEP2, HIVEP3, HK1, HLA-B, HLA-C, HLA-E, HLX, HMGCLL1, HMGCR, HNMT, HNRNPAB, HOMER1, HOXA3, HOXC4, HPCAL1, HPSE2, HS3ST3A1, HS3ST3B1, HS6ST1, HSD17B10, HSD17B11, HSPA12A, HSPB6, HSPB8, HTRA3, HYAL2, ICA1L, ID1, ID2, ID3, ID4, IDH1, IDH2, IDI1, IER2, IER3, IER5, IER5L, IFI16, IFI27L2, IFIT1, IFITM2, IFITM3, IFNGR2, IFRD1, IFT20, IFT22, IGBP1, IGF1, IGFBP2, IGFBP3, IGFBP4, IGFBP5, IGFBP6, IGFBP7, IL11RA, IL13RA1, IL17RD, IL1R1, IL1RAP, IL1RAPL1, IL6ST, ILF2, ILK, ING2, INHBA, INPP4B, INSIG1, INSYN2A, INSYN2B, IQGAP2, IRAK3, IRF1, IRF2BPL, IRS1, ISLR, ISM1, ISOC1, ISOC2, ISYNA1, ITGA1, ITGA5, ITGA8, ITGB8, ITIH5, ITM2C, ITPR1, ITPR2, ITPRIP, ITSN2, JAG1, JAM2, JCAD, JDP2, JMJD6, JUN, JUNB, JUND, JUP, KANK1, KANK4, KAT2B, KAZN, KCNIP1, KCNIP4, KCNK3, KCNMB2, KCNQ1, KCNQ2, KCNT2, KCTD1, KCTD12, KDM4C, KHDRBS3, KIAA1217, KIF16B, KIF26B, KIFAP3, KIRREL1, KITLG, KLF10, KLF2, KLF3, KLF4, KLHDC8B, KLHL23, KLHL29, KLHL3, KLHL4, KPNA2, KPNA3, KPNA5, KRAS, KRT18, KRT8, LAMA2, LAMTOR1, LATS2, LBH, LDAF1, LDAH, LDB2, LDHA, LDLR, LDLRAD4, LDOC1, LEF1, LEPROTL1, LGALS3BP, LIMCH1, LIMD1, LITAF, LNPK, LOX, LOXL1, LOXL2, LPAR1, LPAR6, LPCAT3, LPL, LRFN5, LRIG1, LRIG3, LRP1B, LRP4, LRP5, LRRC17, LRRC49, LRRC4C, LRRC59, LRRC7, LRRFIP2, LRRN1, LRRN3, LSM2, LTBP1, LUM, LURAP1L, LUZP1, LUZP2, LXN, LY6E, LYPD6, LYPD6B, LYPLAL1, MACROD2, MACROH2A2, MAF, MAFF, MAGED1, MAGEH1, MAGI1, MAGOH, MAMDC2, MAMLD1, MAN1A1, MAN2A1, MANF, MAOA, MAP1B, MAP1LC3A, MAP2, MAP3K1, MAP3K20, MAP3K8, MAPK10, MAPK6, MAPKAPK2, MAPRE1, MARK1, MATN2, MB21D2, MCL1, MCM7, MCRIP1, MCTS1, MCU, ME2, ME3, MECOM, MED31, MED4, MEF2C, MEIS2, MEIS3, MEOX2, METRN, METRNL, METTL21A, MEX3B, MEX3C, MFHAS1, MGAT1, MGLL, MGP, MGST1, MGST2, MGST3, MICOS13, MICU3, MID1, MIDN, MIER3, MIF, MKNK2, MLF1, MLLT11, MLXIP, MME, MMP11, MMP16, MN1, MOXD1, MPPED2, MPST, MRC2, MROH9, MRPL14, MRPL17, MRPL20, MRPL32, MRPL36, MRPL40, MRPL41, MRPL47, MRPL52, MRPL57, MRPS6, MSMO1, MSR1, MSRB2, MTHFD1L, MTSS1, MTSS2, MVD, MXRA8, MYADM, MYDGF, MYH9, MYL12A, MYL9, MYLK, MYO10, MYO1E, MYO9B, MYOF, MYRF, MZT2A, NAALAD2, NALF1, NAMPT, NANS, NAPEPLD, NAV2, NAV3, NAXE, NBEA, NBL1, NCALD, NCAM2, NCKAP5, NCOR2, NCS1, NDN, NDNF, NDUFA12, NDUFA3, NDUFA6, NDUFAF3, NDUFB8, NDUFC2, NDUFS5, NDUFS6, NDUFS8, NEBL, NECTIN2, NEDD4L, NEGR1, NEK6, NEK7, NEO1, NET1, NEXN, NFATC2, NFE2L2, NFIL3, NFIX, NFKBIA, NFKBIZ, NFXL1, NGFR, NHERF1, NHS, NHSL1, NHSL2, NICOL1, NID2, NIPAL2, NKAIN2, NKAIN3, NKAIN4, NKD1, NKX3-2, NLGN1, NME1, NMRK1, NNAT, NOL4L, NOLC1, NOP10, NOTCH2, NOTUM, NPC1, NPC2, NPNT, NPR3, NR4A1, NR4A3, NRK, NRP1, NRP2, NRXN1, NRXN2, NT5DC1, NTF3, NTMT1, NTNG1, NTRK3, NUCB1, NUP98, NUPR1, NUTF2, NXT1, NYNRIN, OAF, OAZ1, OCA2, OCIAD2, OLA1, OLFM2, OPHN1, OPTN, OSBPL10, OSER1, OSR1, OSTF1, OXR1, P3H1, P3H2, P3H3, P3H4, PAFAH1B3, PAG1, PAK1, PALD1, PALM, PALM2AKAP2, PAM, PAMR1, PAPSS2, PARP14, PBDC1, PCBP1, PCDH11Y, PCDH15, PCDH18, PCDH7, PCDH9, PCLO, PCNX2, PCOLCE, PCSK5, PDE10A, PDE3A, PDE3B, PDE4B, PDE7B, PDE8A, PDGFC, PDGFD, PDK4, PDLIM1, PDLIM3, PDLIM5, PDLIM7, PDPN, PDRG1, PDXK, PDZRN3, PEA15, PEG10, PEPD, PFDN2, PGD, PGK1, PGM5, PGR, PGRMC1, PHB1, PHEX, PHKB, PHLDA3, PHLDB2, PHLPP1, PHPT1, PID1, PIGT, PIK3R1, PIM1, PIM3, PIP4K2A, PKDCC, PKIA, PKIG, PKNOX2, PLAGL1, PLAT, PLBD1, PLCB1, PLCB4, PLCE1, PLCL1, PLD1, PLEKHA2, PLEKHJ1, PLEKHO1, PLIN3, PLK2, PLOD1, PLOD2, PLOD3, PLPP1, PLPPR3, PLPPR4, PLSCR1, PLSCR4, PLXNA2, PLXNB2, PMEPA1, PNPLA8, POLR2E, POLR2F, POLR2I, POLR2L, POMP, POSTN, PPFIA2, PPIC, PPP1CB, PPP1R12B, PPP1R14B, PPP1R15A, PPP1R15B, PPP1R1B, PPP1R21, PPP1R3C, PPP2CB, PPP4C, PRAG1, PRDM11, PRDM6, PRDX1, PRDX4, PRDX5, PRELID1, PREX2, PRICKLE1, PRKAB2, PRKCA, PRKCB, PRKCE, PROS1, PRR16, PRRX1, PRSS12, PRSS23, PRSS35, PRTG, PSAT1, PSMA1, PSMA4, PSMB1, PSMB3, PSMD8, PSME1, PTAR1, PTCH1, PTGIS, PTGR1, PTGR3, PTN, PTP4A1, PTPN13, PTPRJ, PTPRM, PTPRN2, PTX3, PUF60, PWWP2A, PXDC1, PXDN, PYCR1, QPRT, QTMAN, RAB28, RAB31, RAB32, RAB38, RAB3C, RAB5A, RAB8A, RABAC1, RADIL, RAI14, RALGAPA2, RAMP2, RAP2B, RARA, RARB, RARG, RARRES1, RARRES2, RASL11B, RASL12, RASSF8, RBM15B, RBM42, RBP1, RBPMS, RBX1, RCN1, RDH10, RELB, REPS2, RERG, RFTN1, RFTN2, RFX7, RGCC, RGS2, RGS3, RGS6, RGS9, RHEB, RHOB, RHOC, RHOD, RHOJ, RHOQ, RHOU, RIN2, RIN3, RIOX2, RNASEH2B, RND3, RNF11, RNF145, RNF146, RNF152, RNF175, RNF180, RNF181, RNF207, RNF43, RNF7, RNH1, ROBO2, ROGDI, RPAIN, RPS6KA5, RRAS, RRBP1, RREB1, RSPO2, RUNX1, RYR3, S100A10, S100A11, S100A13, S1PR1, S1PR3, SAE1, SALL4, SAMD4A, SAMD5, SAT1, SBDS, SCAMP2, SCARA3, SCD, SCRN1, SDC2, SDF2, SDF4, SEC13, SEC22B, SEC23A, SEC24A, SEC24D, SELENOK, SELENOS, SELENOT, SEMA3A, SEMA3C, SEMA3D, SEMA3E, SEMA5A, SEMA6D, SERINC2, SERPINB9, SERPINF1, SERPINI1, SERTAD1, SERTAD3, SERTAD4, SESN1, SFMBT2, SFRP1, SFRP2, SGCD, SGCG, SGK1, SH3BGRL3, SH3BP4, SH3BP5, SH3D19, SH3GL3, SH3RF1, SH3YL1, SHC2, SHISA2, SHISA3, SHISAL2B, SINHCAF, SIPA1L2, SKIL, SLBP, SLC1A3, SLC22A23, SLC24A3, SLC25A21, SLC25A24, SLC25A25, SLC25A27, SLC25A33, SLC25A5, SLC2A3, SLC2A4RG, SLC35B1, SLC35F1, SLC36A4, SLC38A2, SLC38A5, SLC39A10, SLC39A7, SLC3A2, SLC40A1, SLC44A1, SLC4A4, SLC6A6, SLC7A8, SLC8A1, SLC9A9, SLF1, SLIT2, SLIT3, SLITRK5, SLITRK6, SMAD6, SMAD9, SMAP1, SMIM14, SMOC2, SMPDL3A, SMS, SMTNL2, SMURF1, SNAI2, SNAP25, SNCA, SNED1, SNF8, SNRPC, SNRPD1, SNRPG, SNRPN, SNTB1, SNX25, SOBP, SOCS3, SOCS5, SOD3, SORBS1, SORBS2, SORCS2, SORL1, SOSTDC1, SOX11, SOX5, SOX9, SP100, SPEG, SPHKAP, SPINDOC, SPON1, SPON2, SPPL2A, SPRY1, SPSB1, SPTAN1, SQLE, SQSTM1, SREBF2, SRGAP1, SRGAP3, SRM, SRP19, SRPX, SRPX2, SSBP4, SSR3, SSU72, SSX2IP, ST3GAL1, ST3GAL4, ST3GAL6, ST6GAL2, ST7, ST8SIA1, STAMBPL1, STARD13, STARD4, STARD9, STAT3, STIM1, STING1, STIP1, STK33, STOX2, STRAP, STX5, STXBP1, STXBP6, SUCLG1, SULF1, SULF2, SULT1E1, SUPT3H, SUPT4H1, SURF4, SVBP, SVEP1, SVIL, SYNDIG1, SYNPO, SYNPO2, SYT1, SYT6, SYTL2, TAF10, TAF7, TAGLN, TAGLN2, TANC1, TANC2, TAOK3, TASP1, TBC1D4, TBCB, TBL1X, TBX2, TBX5, TBXAS1, TCEAL7, TCEAL8, TCEAL9, TCIM, TCP1, TDO2, TECRL, TENM2, TENM3, TENM4, TENT5A, TET3, TFPI, TGFB2, TGFB3, TGFBR1, TGFBR3, TGM2, THAP12, THBS1, THBS2, THRB, THSD4, THSD7A, THY1, TIAM1, TIAM2, TIFA, TIMM8B, TINAGL1, TIPARP, TJP1, TLE1, TLE4, TM2D3, TMED2, TMED3, TMED5, TMED9, TMEM106C, TMEM108, TMEM119, TMEM131L, TMEM147, TMEM160, TMEM179B, TMEM204, TMEM47, TMOD3, TMT1A, TMTC1, TMTC2, TMX4, TNC, TNFAIP3, TNFAIP6, TNFRSF19, TNFRSF1A, TNIK, TOB1, TOX, TOX2, TOX3, TP53BP2, TP53I3, TPBG, TPM1, TPM3, TPST1, TRAF3, TRAF4, TRAPPC2L, TRHDE, TRIL, TRIP6, TRPC3, TRPC6, TRPS1, TSC22D2, TSHZ1, TSHZ3, TSPAN18, TSPAN4, TSPAN5, TSPYL2, TSSC4, TUBA1A, TUBA1B, TUBA1C, TUBB2A, TUBB2B, TUBB4B, TUBB6, TUBE1, TWIST1, TWIST2, TXNDC11, TXNDC12, TXNDC17, TYRO3, UACA, UAP1, UBE2D1, UBE2N, UBE2S, UBR4, UBTD2, UCHL1, UCK2, UFD1, UFSP2, UGCG, UGDH, UNC13C, UNC5B, UQCC2, UQCC3, UQCRFS1, USP5, USP53, UST, VASH2, VASN, VAT1, VCAM1, VDAC1, VEGFC, VEGFD, VGLL3, VPS13A, VSTM4, VWA8, WASHC4, WDFY2, WDR1, WDR35, WDR86, WLS, WNT11, WNT2, WNT2B, WNT5A, WNT5B, WT1, WWC2, WWC3, WWOX, WWP1, XBP1, XKR6, XPNPEP1, XYLT1, YIF1A, YIPF2, YIPF3, YIPF5, YPEL5, YTHDF2, YWHAG, YWHAH, ZBTB16, ZBTB38, ZC3HAV1, ZDHHC14, ZDHHC21, ZEB1, ZFHX3, ZFHX4, ZFP36, ZFPM1, ZMAT4, ZMIZ1, ZNF385D, ZNF438, ZNF536, ZNF579, ZNF593, ZNF608, ZNF703, ZNF90, ZYX
Column: 41556_2022_1064_MOESM4_ESM.xlsx-5_DEGs_in_Fibroblast_clusters-gene
Caption: We dissected lungs from **1**  Supplementary Table 1. Summarizing tables showing: (1) the overview of the analysed scRNA-seq datasets from all donors, (2–12) the results of the differential expression analyses with MAST between the clusters of the indicated datasets, (13–23) the plotted genes in the specified figures, (24–27) the results of GO analyses of the indicated cell clusters and (28–31) the sequences and fluorophores of the HybISS and SCRINSHOT probes

Genes (93): ABTB2, ACTN1, ADAMTS9, BACE2, BCAT1, BCL2L1, BICC1, CALD1, CCND2, CD151, CD24, CDH2, CDH3, CLDN4, CLIP4, COL1A1, COL6A2, CREB5, CRLF1, CST6, DCLK1, DOCK3, DPYSL3, DSG2, DUSP10, EDIL3, EPHB2, F3, FGD6, FGF13, FHL2, FN1, FRMD5, GDF15, HOOK3, IGFBP7, INPP4B, ITGA2, ITGAV, ITGB6, ITGB8, KCNQ5, KCNS3, KRT17, KRT7, LAMB3, LAMC2, LARGE1, LBH, LDLRAD4, LIMS1, LLGL2, LTBP1, MACC1, MAP2, MARCKSL1, MDK, MDM2, MYO1B, MYO5B, NAALADL2, NCEH1, NICOL1, NRG1, OCIAD2, PCSK1N, PDLIM7, PID1, PLEKHG1, PMEPA1, PON2, PPARD, PSD3, PTGS2, PTPRE, PXDN, QSOX1, RAP1GAP2, RASA2, RASEF, RND3, S100A16, SAMD4A, SCD5, SH3BGRL3, SKIL, SLCO2A1, SPSB1, TACSTD2, TMEM132D, TPM1, VAV2, VCAN
Column: 41556_2022_1064_MOESM4_ESM.xlsx-8_96_basaloid_genes-gene

Genes (1674): A4GALT, AAGAB, AASS, ABAT, ABCC8, ABCC9, ABHD14A, ABHD2, ABLIM1, ABR, ABTB1, ABTB3, ACAA1, ACAA2, ACOT7, ACOXL, ACSL1, ADAM23, ADAM28, ADAMTS17, ADAMTS18, ADAMTS5, ADARB1, ADARB2, ADCY1, ADCY2, ADGRB3, ADGRL2, ADGRV1, ADH5, ADISSP, AFAP1, AFF3, AGAP3, AGL, AGPAT3, AGR3, AHCY, AHNAK, AIFM1, AIP, AK5, AK9, AKAP10, AKAP11, AKAP6, AKAP7, AKR7A3, ALDH18A1, ALDH3A2, ALDH7A1, ALK, ALS2, AMIGO2, AMPH, ANK3, ANKIB1, ANKRD28, ANKRD36, ANKRD36B, ANKRD36C, ANKS1A, ANKS1B, ANO10, ANO5, ANTXR1, ANTXR2, ANXA2, ANXA3, AP1AR, APBB1, APC, APLP1, APMAP, APOE, APOO, APPL2, AQP3, AQP4, ARC, ARHGAP18, ARHGAP26, ARHGAP29, ARHGAP6, ARHGDIG, ARHGEF11, ARHGEF26, ARHGEF38, ARID5B, ARK2C, ARL4A, ARL5A, ARMC2, ARMC9, ARPC5, ARPC5L, ARSA, ARSG, ARSK, ARX, ASCL1, ASCL2, ASL, ASTN1, ATAD2B, ATF2, ATF3, ATOSA, ATP11A, ATP2A3, ATP2B4, ATP8A2, ATP8B1, ATP9A, ATR, ATRNL1, ATXN7L3B, B2M, B3GALNT1, B3GNT2, B3GNT5, B4GALT6, B4GAT1, BAALC, BACE1, BACH1, BAG3, BAIAP2L1, BAIAP3, BANF1, BBLN, BBS2, BBS4, BBS9, BCAM, BCAR1, BCAS3, BDH2, BEND5, BEST3, BET1, BHLHE40, BICDL2, BID, BIK, BIN1, BLCAP, BLMH, BLTP3B, BLVRA, BMP5, BMP7, BTBD17, BTBD9, BTG2, BTG3, C12orf75, C14orf132, C14orf93, C17orf58, C1QL1, C1QTNF4, C1S, C1orf21, C21orf58, C2CD3, C2CD4B, C2CD5, C3orf52, CA13, CABIN1, CABLES1, CACNA1C, CACNA1D, CACNA1E, CACNG4, CADM1, CADM2, CALCA, CALCB, CALCOCO2, CAMK1D, CAMK2B, CAMK2N1, CAMKK2, CAMLG, CASP3, CAV2, CBX4, CBX6, CBY1, CCDC14, CCDC191, CCDC25, CCDC3, CCDC30, CCDC6, CCDC66, CCDC88C, CCND1, CCNG2, CCSER1, CD200, CD302, CD9, CD99L2, CDC27, CDC40, CDC42BPB, CDC42EP3, CDC42EP4, CDC5L, CDCA5, CDCA7L, CDCP1, CDH10, CDH12, CDH18, CDH4, CDHR3, CDIN1, CDK14, CDK18, CDK2AP2, CDKL2, CDKL5, CDS2, CDYL, CEACAM19, CEBPB, CELF2, CELF3, CELSR1, CELSR2, CEMIP2, CEP112, CEP126, CEP162, CEP164, CEP170, CEP290, CEP350, CEP63, CEP68, CEPT1, CERKL, CERS2, CFAP70, CFC1, CFTR, CGNL1, CHCHD6, CHDH, CHGA, CHKA, CHL1, CHRD, CIBAR1, CIRSR, CITED2, CITED4, CKS2, CLASP1, CLCN5, CLDN5, CLDN6, CLDN9, CLIP1, CLIP4, CLSTN2, CMSS1, CMTM8, CNIH2, CNNM1, CNOT1, CNOT12, CNTN3, CNTN4, CNTNAP2, CNTRL, COBL, COBLL1, COG1, COL12A1, COL14A1, COL18A1, COL22A1, COL2A1, COL4A4, COL6A1, COLQ, COPG2, COQ2, COQ4, COXFA4, COXFA4L2, COXFA4L3, CPEB3, CPLANE1, CPLX2, CPM, CPNE2, CPQ, CPXM2, CRACD, CRACDL, CRACR2B, CRH, CRMP1, CRY1, CRY2, CSE1L, CSRNP1, CSRNP3, CSRP1, CTBP2, CTCF, CTDSPL, CTNNA2, CTNNA3, CTNNBIP1, CTNNBL1, CTSC, CTSF, CTXN1, CXXC4, CXXC5, CYB5A, CYB5B, CYB5R4, CYFIP1, CYLD, CYP20A1, CYRIB, CYTH3, CYTL1, DAB1, DAB2IP, DACH1, DALRD3, DBT, DCAF10, DCBLD1, DCLK1, DCLK2, DCTD, DDAH1, DDC, DENND1A, DENND2A, DENND2B, DENND4C, DEPP1, DEPTOR, DERL1, DEUP1, DGCR6L, DGKB, DGKH, DHCR24, DHRS3, DHRSX, DHX32, DHX40, DHX57, DIAPH2, DIP2B, DIP2C, DIRAS2, DIS3L2, DISC1, DLC1, DLG2, DLG5, DLL1, DLL3, DMAC1, DMKN, DMPK, DMXL1, DNAAF4, DNAH14, DNAH7, DNAJA4, DNAJB4, DNAJC12, DNAL1, DNASE1, DNER, DNM3, DNPEP, DNPH1, DOCK10, DOCK11, DOCK7, DOP1B, DPH6, DPP6, DPYD, DPYSL3, DRC11, DRC4, DSCAM, DSCAML1, DTNA, DTX3, DUSP18, DUSP2, DUSP5, DUSP6, DYM, DYNC1I1, DYNC2H1, DYNC2I2, DYNLT2B, DYNLT3, E2F3, EBF4, ECE1, ECI2, EDIL3, EEIG1, EFCAB6, EFHC1, EFNA5, EGFR, EGR1, EGR3, EIF2AK1, EIF2AK4, EIF4EBP2, EIF4ENIF1, EIF5, ELAVL2, ELAVL3, ELAVL4, ELL2, ELMO1, ELOVL6, ELOVL7, EMB, EMID1, EMP2, ENDOG, ENOX2, ENPP1, ENTREP1, EPB41L2, EPB41L3, EPB41L4A, EPG5, EPHA3, EPHA7, EPHB1, EPHX1, EPHX2, EPS8L2, EPSTI1, ERBB3, ERBB4, ERC2, ERICH3, ERLN, ESPL1, ESPN, ESRP1, ESRRG, ETFDH, ETS1, ETS2, ETV1, ETV5, ETV6, EXOG, EXOSC4, EXPH5, EXT1, EXTL3, EYA3, EYA4, EYS, F10, FAAH, FAAH2, FABP5, FAIM, FAM107B, FAM110B, FAM135B, FAM13A, FAM13C, FAM167A, FAM174A, FAM174B, FAM193B, FAM219A, FAM222A, FAM227A, FAM241A, FAM3B, FARP2, FAT1, FAT3, FAXDC2, FBXL13, FBXL2, FBXL4, FBXO28, FBXO42, FBXO44, FBXO46, FBXO9, FBXW8, FCHO2, FCHSD2, FFAR4, FGD6, FGF13, FHIP2A, FIBCD1, FIGN, FJX1, FKBP14, FKBP1A, FKBP4, FKBP9, FLRT3, FLT4, FLVCR1, FOS, FOSB, FOSL1, FOSL2, FOXP2, FOXP4, FRAT2, FREM1, FREM2, FRK, FRMD3, FRMD4B, FSTL4, FSTL5, FUBP3, FXYD3, FYRD1, G6PD, GABPB1, GABRB3, GABRG2, GADD45A, GADD45G, GALK2, GALM, GALNT1, GALNT11, GALNT13, GALNT16, GALNT17, GALNT7, GALR1, GAREM1, GATA6, GBE1, GCC2, GCFC2, GCLC, GCNT1, GCNT2, GDPD1, GFOD1, GFOD2, GFRA1, GFRA3, GGA2, GGH, GHRL, GINS2, GIPC2, GIPR, GK5, GLCCI1, GLIPR2, GLRB, GLRX, GLUD1, GNA14, GNAO1, GNB2, GNB5, GNG2, GNG4, GNL3, GNPDA2, GOLM1, GPBAR1, GPC4, GPC5, GPC6, GPD1L, GPD2, GPM6A, GPM6B, GPR155, GPR160, GPRC5C, GPRIN3, GPSM1, GPX3, GRAMD2B, GRAMD4, GRB14, GREB1L, GRHPR, GRIA1, GRIA2, GRIP1, GRM8, GRP, GRSF1, GSN, GSTA4, GSTM3, GSTO1, GTF2F2, GTF3C4, GUCY1A1, GUCY1B1, GUF1, GULP1, GUSB, GYG2, H2BC18, HACL1, HDAC9, HEATR6, HEBP1, HEBP2, HECTD4, HECW2, HELQ, HEPACAM2, HERC3, HES1, HEXD, HEY1, HHIP, HID1, HIF3A, HILPDA, HIP1R, HLA-A, HLA-E, HLCS, HMG20B, HMGA1, HMGCLL1, HNF4G, HNRNPL, HOMER1, HPN, HS3ST6, HSDL2, HSPA2, HTR2C, HYCC1, ICA1, ICA1L, ID1, ID2, ID4, IDI1, IDS, IER2, IER3, IFI27L2, IFT122, IFT22, IFT25, IFT57, IFT74, IFT81, IFT88, IGF2BP1, IGFBPL1, IL13RA1, IL1RAP, IL6ST, ILDR2, IMMP1L, INA, INHBB, INO80E, INPP1, INPPL1, INSIG1, INSR, INTS3, INTS6L, INTS8, INTS9, INTU, INVS, IPCEF1, IQCH, IREB2, IRF1, IRF2, IRF2BP2, IRS2, IRX1, IRX2, IRX3, IRX5, ISL1, ISYNA1, ITCH, ITGA1, ITGA2, ITGA6, ITGAV, ITGB1BP1, ITGB8, ITM2C, ITPR1, IVD, JAG1, JAG2, JAKMIP2, JARID2, JHY, JKAMP, JOSD1, JOSD2, JPH1, JUNB, KANK1, KAT2B, KATNAL1, KAZN, KBTBD2, KCNA4, KCNC1, KCNC2, KCND2, KCND3, KCNF1, KCNG3, KCNIP4, KCNJ6, KCNJ8, KCNMB2, KCNQ5, KCNT2, KCTD12, KCTD17, KCTD8, KDM1A, KDM6B, KHDRBS2, KIAA0825, KIAA1328, KIAA1549, KIAA1671, KIAA1958, KIF13A, KIF3A, KIF5C, KIF9, KL, KLC2, KLF10, KLF12, KLF13, KLF4, KLF5, KLF6, KLHDC10, KLHDC2, KLHDC8B, KLHL29, KLHL3, KLHL32, KLHL42, KLK11, KLK12, KNDC1, KRIT1, KRT7, L3MBTL3, L3MBTL4, LAMB1, LANCL2, LARGE1, LARGE2, LARP1, LCA5, LCN12, LDHA, LDHB, LDLR, LDLRAD3, LFNG, LGR4, LHFPL6, LIFR, LIMA1, LINGO2, LITAF, LLGL2, LMF2, LMO4, LMX1B, LNPK, LPCAT1, LPCAT3, LPP, LRATD2, LRCH1, LRCH2, LRIG3, LRP11, LRP5, LRRC27, LRRC42, LRRC49, LRRC4C, LRRC75A, LRRC8D, LRRN3, LRRTM4, LY6H, LYRM4, LYRM7, LYSMD3, LZTFL1, MADD, MAFB, MAFF, MAGED1, MAGI1, MAMLD1, MANBAL, MANSC1, MAOA, MAOB, MAP2K6, MAP3K20, MAP3K5, MAP3K7CL, MAP9, MAPK13, MAPK8IP1, MAPRE3, MARK1, MATN2, MB21D2, MCF2L2, MCL1, MCOLN3, MCRIP2, MCTP2, ME1, MEAK7, MECOM, MEIS2, MERTK, METRN, METRNL, METTL17, METTL3, MGAT5, MGLL, MGST1, MIA2, MIDN, MIMS2, MIS18BP1, MISP3, MLLT3, MLPH, MMP11, MMP26, MMRN1, MMS22L, MOB1B, MOCS2, MOK, MORN2, MOXD1, MPC2, MPDZ, MPPE1, MPZL1, MRPL40, MRTO4, MS4A8, MSI1, MSL3, MSRA, MTCL1, MTHFD2, MTHFD2L, MTIF2, MTLN, MTOR, MTR, MTSS1, MTSS2, MTURN, MTUS1, MUC1, MVB12B, MVK, MXD4, MYADM, MYG1, MYH14, MYLK, MYO9A, NAA40, NAAA, NALCN, NALF1, NANS, NARS2, NAT14, NAV1, NAV3, NAXE, NBPF11, NCALD, NCAM1, NCBP1, NCK2, NDRG1, NDRG4, NDST4, NDUFA12, NDUFA8, NDUFAF8, NDUFV1, NEBL, NECAB2, NECTIN2, NECTIN3, NEDD4, NEDD4L, NEGR1, NEK1, NEK6, NEURL1, NEUROD1, NFASC, NFATC2, NFIL3, NFKB1, NGF, NHLRC2, NHSL3, NIPSNAP1, NKAIN2, NKD1, NKX2-1, NKX2-2, NLGN1, NLRP1, NNAT, NOA1, NOSIP, NPC2, NPHP1, NPHS1, NPTX1, NR0B2, NR2C1, NR3C2, NR4A1, NR4A2, NR4A3, NRGN, NRSN1, NRXN3, NSF, NSG2, NSMAF, NSUN7, NT5C3B, NT5DC1, NT5DC2, NTHL1, NUAK2, NUBPL, NUCB1, NUDT16, NUDT21, NUP205, NUP210, NUP50, NUPR2, NXPH4, NYAP2, OBSL1, ODF2L, OGG1, OLFM3, OLFML3, OPN3, ORAI3, OSBP2, OSBPL10, OSBPL1A, OTUD7B, OTULINL, OVOL2, OXR1, P4HA2, PACRG, PAK5, PALM, PANK1, PAPSS1, PAPSS2, PARD3B, PARP14, PARP8, PBX4, PCDH10, PCDH9, PCED1B, PCGF3, PCNT, PCNX4, PCSK1, PCSK5, PDE1C, PDE2A, PDE3B, PDE4B, PDE4DIP, PDE5A, PDE8A, PDE8B, PDGFA, PDGFD, PDIA5, PDK1, PDK3, PDLIM4, PDLIM5, PDLIM7, PELI2, PER2, PEX16, PEX3, PEX5L, PFKFB2, PFKM, PFN2, PGAM2, PGM1, PGM2L1, PHACTR2, PHF12, PHF21A, PHF21B, PHGR1, PHLDA1, PHLDB2, PHLPP1, PI4KB, PIEZO2, PIK3AP1, PIK3C2B, PIK3IP1, PIKFYVE, PIM1, PIP4K2C, PITPNC1, PKD2L1, PKP2, PLAC8, PLCB1, PLCH1, PLEKHB1, PLEKHG4B, PLEKHH3, PLEKHM2, PLEKHM3, PLEKHO1, PLIN2, PLPP2, PLSCR4, PLXDC2, PLXNB1, PLXNB2, PLXNC1, PMM1, PNMA2, PODXL2, POLB, POLI, POLR2H, POLR2I, POMT1, PON2, POR, POT1, POU2F2, PPAT, PPFIA2, PPIF, PPL, PPM1E, PPP1R14C, PPP1R15A, PPP2R2B, PPP2R3B, PRDM15, PRDM16, PRDX1, PREB, PRELID2, PREP, PRICKLE1, PRKCA, PRKCE, PRKCH, PRKD1, PRKD3, PRKG1, PROC, PRP4K, PRPF19, PRPS1, PRR16, PRSS12, PRSS23, PRUNE1, PRUNE2, PRXL2A, PSD3, PSMA1, PSMA5, PSMB4, PSME2, PSMF1, PSMG2, PTCHD4, PTK2B, PTK7, PTP4A2, PTP4A3, PTPDC1, PTPN4, PTPRD, PTPRG, PTPRJ, PTPRN, PTPRS, PTPRZ1, PURA, QDPR, QPCT, QSOX1, R3HDM1, RAB11FIP2, RAB12, RAB14, RAB26, RAB28, RAB29, RAB30, RAB3B, RAB3C, RAB40B, RAB6B, RAB8B, RABEP2, RAD21, RAD9A, RADX, RALA, RALGAPA2, RALYL, RAMP1, RAMP2, RANBP17, RAP1GAP2, RAP2A, RAP2B, RAP2C, RASAL2, RASEF, RASSF4, RASSF5, RAVER2, RBFOX1, RBM38, RBM47, RBMS1, RBMS3, RBP1, RCAN2, RCN1, RCOR2, RDH14, RECK, RELCH, RET, RETREG1, RFX6, RGMA, RGMB, RGS12, RGS17, RGS2, RGS3, RGS4, RGS7BP, RGS9, RHBDL1, RHOU, RHPN2, RIMBP2, RIMS1, RINL, RIPPLY3, RNF114, RNF128, RNF139, RNF182, RNF183, RNF19A, RNF213, RNF43, RNF8, RO60, ROBO2, ROR2, RPGR, RPRD1B, RPRM, RPS27L, RPS6KA2, RPS6KC1, RREB1, RTL5, RTN1, RUNX1T1, RXYLT1, S100A4, S100PBP, SAAL1, SAMD5, SAMTOR, SANBR, SASS6, SAT2, SCAMP5, SCD, SCG2, SCGN, SCN2A, SCNN1A, SCPEP1, SCRN1, SCUBE3, SDC2, SDK2, SEC14L1, SEC16A, SELENBP1, SELENOM, SELENOW, SEMA3A, SEMA3C, SEMA3D, SEMA3E, SEMA6D, SERGEF, SERPINB6, SERTAD1, SESN3, SETBP1, SETDB2, SEZ6L, SGCZ, SGIP1, SGPL1, SGPP2, SH2D3C, SH3BP4, SH3BP5, SH3D19, SH3GL3, SH3RF3, SHANK2, SHISA2, SHISA4, SHMT2, SIAH2, SIDT1, SIMC1, SIX2, SKIC3, SKIL, SLC12A5, SLC12A6, SLC16A7, SLC18A1, SLC1A5, SLC22A17, SLC24A3, SLC25A14, SLC25A27, SLC29A1, SLC2A1, SLC35D3, SLC35D4, SLC35E4, SLC35F1, SLC35G2, SLC37A1, SLC38A1, SLC38A11, SLC38A2, SLC39A11, SLC44A3, SLC4A10, SLC4A7, SLC7A1, SLC7A2, SLC7A8, SLC8A1, SLC9D1, SLF1, SLITRK6, SLX4IP, SMAD9, SMARCA2, SMARCAL1, SMARCD3, SMC2, SMC6, SMCO4, SMIM22, SMIM32, SMOC2, SMPD3, SMPDL3B, SMYD3, SNCAIP, SNTB1, SNX10, SNX13, SNX24, SNX30, SNX5, SOCS4, SORBS1, SORBS2, SORCS1, SORD, SORL1, SOX21, SOX3, SOX5, SOX6, SPAG1, SPART, SPATA7, SPATC1L, SPHKAP, SPICE1, SPINT1, SPIRE2, SPOCK3, SPON1, SPOPL, SPRED2, SPRING1, SPRY2, SPSB1, SPTBN4, SPTLC2, SPTSSB, SRBD1, SRD5A1, SREK1, SRGAP1, SRGAP3, SRM, SSBP4, SSH1, SST, SSTR2, ST14, ST18, ST6GALNAC5, ST8SIA4, STAC, STAM2, STAT1, STAT5B, STK17A, STK17B, STK32A, STK32C, STK33, STK40, STMN2, STOX2, STRBP, STS, STUM, STX2, STX7, STXBP1, STXBP4, SULF2, SUSD4, SUZ12, SV2B, SV2C, SVIP, SVOP, SWAP70, SYBU, SYDE2, SYK, SYNE1, SYNE2, SYNGR2, SYNJ2, SYT1, SYT13, SYT14, SYT4, SYT5, TAC3, TACC2, TAFA5, TAGLN3, TANC2, TARS3, TBC1D1, TBC1D17, TBC1D19, TBC1D31, TBC1D4, TBC1D8, TBCK, TBX1, TCAF1, TCERG1L, TCF7L1, TCTN1, TDRD7, TDRP, TENM1, TENM2, TENM3, TENM4, TENT5A, TENT5C, TES, TESC, TESK2, TET3, TEX2, TEX9, TFAP4, TFDP2, TFEB, TFF3, TGFB3, TGFBR1, TGFBR2, TGIF1, THADA, THBS3, THOC5, THRB, THSD4, THSD7A, THYN1, TIFA, TIMP1, TIMP2, TIMP3, TLE1, TLE2, TLE4, TLN2, TLNRD1, TMCC3, TMED8, TMEM106C, TMEM108, TMEM117, TMEM123, TMEM131, TMEM132C, TMEM134, TMEM14C, TMEM158, TMEM175, TMEM176A, TMEM176B, TMEM196, TMEM222, TMEM237, TMEM47, TMEM51, TMEM54, TMEM59L, TMEM65, TMEM87A, TMF1, TMTC1, TNFAIP8, TNFRSF11B, TNFRSF19, TNFRSF25, TNK2, TNRC18, TOM1, TOM1L2, TOMM34, TOX3, TP53I13, TP53I3, TP53INP1, TPBG, TPD52, TPH1, TPPP3, TPRKB, TPTEP2-CSNK1E, TRAF3IP2, TRAFD1, TRAK1, TRAK2, TRAM2, TRAPPC2L, TRIB1, TRIB2, TRIM3, TRIM46, TRMT13, TRNP1, TRUB1, TSHZ1, TSHZ2, TSPAN5, TSPAN7, TSPOAP1, TSPYL2, TTBK2, TTC28, TTC39B, TTC39C, TTC5, TTC6, TTC7B, TTC8, TTC9, TTC9C, TTF1, TTPA, TTR, TUBA1C, TUBA4A, TUBB2A, TUBB2B, TUBB6, TUBE1, TULP3, TUT4, TWF1, UBE2E2, UBE2E3, UBE2L6, UBE2O, UBE4B, UBL3, UCP2, UFD1, UGGT2, UGT8, ULK4, UMAD1, UNC5D, USH1C, USP10, USP20, USP32, USP36, USP46, USP54, UVRAG, VAMP8, VANGL1, VANGL2, VASP, VAV2, VAV3, VCPKMT, VGF, VLDLR, VPS13D, VRK2, VSIG2, VSTM2A, VSTM2L, VWA5B2, VWA8, VWDE, WDPCP, WDR13, WDR19, WDR33, WDR35, WDR41, WEE1, WFS1, WLS, WNK3, WNT4, WSB2, WSCD1, WWC1, XPA, XPO7, XPR1, YLPM1, YPEL2, ZBTB7C, ZCCHC2, ZCCHC7, ZDHHC11B, ZDHHC14, ZDHHC2, ZDHHC7, ZER1, ZFAND2A, ZFAND2B, ZFAND4, ZFHX3, ZFTRAF1, ZFYVE21, ZFYVE28, ZHX3, ZKSCAN1, ZMAT4, ZNF274, ZNF277, ZNF302, ZNF326, ZNF358, ZNF414, ZNF431, ZNF462, ZNF483, ZNF490, ZNF608, ZNF618, ZNF704, ZNF821, ZNF827, ZNF844, ZNRF1, ZNRF3
Column: 41556_2022_1064_MOESM4_ESM.xlsx-9_DEGs__in_NE_clusters-gene

Paper: PMC9928586 (part 1 of 3)
